Paper: PMC10326300
Gene lists read by software from the paper's tables and supplementary files (Rummagene). Names were converted to human gene symbols, whatever the organism studied; row order is not kept.

Column: mmc1.docx-0-Name
Caption: Multimedia component 1
Genes (16): ACSL4 ALOX12 ALOX15 ATP5MC3 BECN1 CBS CS FTH1 GPX4 HMGCR LPCAT3 NCOA4 SCD SLC7A11 TFRC TP53
